Paper: PMC12356330
Source: Rummagene, which extracts columns of genes from supplementary tables. Genes are given as human symbols even where the study used another organism, and not in the table's order.

Column: mmc2.xlsx-TableS2-Table_S2_CD-colon_reference_matrix
Genes (210): ACKR1 ACTA2 ACTG2 AHCYL2 ALDOC ALKAL2 AP3M2 ASPN ATP6V0D2 B3GALT2 BANK1 BATF BCAS1 BCL2L15 BEST4 BMP7 C1QA C1QB C1QC CA7 CCDC80 CCL19 CCNB1 CCR6 CD163 CD19 CD1C CD1E CD207 CD300E CD40LG CD6 CD8A CD8B CD96 CDC20 CDCA7 CDH19 CDKN2B CFTR CHGA CHPF CILP CLEC10A CLEC9A CLIC3 CLSPN CMA1 CMTM4 COX4I2 CPNE3 CRELD2 CRTAM CRYBA2 CSTA CXCL6 DERL3 DES EDNRA ELAPOR1 EREG F13A1 FBXO5 FCER1A FCN1 FCRL5 FDCSP FFAR4 FOLR2 FOXP3 GCG GCNT3 GGT5 GINS2 GM2A GPC3 GPM6B GPNMB GPR153 GPSM2 GPX2 GREM2 GUCY1A1 GZMA GZMH GZMK HAPLN1 HELLS HEPACAM2 HHIP HIGD1B HSD17B6 IFNG IGSF6 IL17A IL17RB IL22 IL2RB IRAG2 IRF8 ITLN1 KLK1 KLRC1 KLRF1 KLRG1 KRT81 KRT86 LAIR2 LEF1 LGR5 LIPA LST1 MADCAM1 MAL MCM4 MCM7 MFGE8 MINPP1 MPZ MRPS35 MS4A1 MS4A7 MSLN MUC2 MYO19 MYOCD MYOT NECTIN1 NOTCH3 NOTCH4 NPNT NPY NRG1 NRXN1 NXPE4 OGN OLFM4 OSR2 OTOP2 PCLAF PCSK1N PCSK6 PLA2G7 PLD4 PLPP3 PODXL PPP1R1B RAB42 RAP1GAP RBP7 RETNLB RFK RGL1 RGMB RGS5 RHEX RNF43 RORA RRAGD S100A8 S100A9 SACK1D SAPCD2 SCARA5 SCGN SELP SFRP2 SH2D1A SH2D1B SH2D6 SH2D7 SH3RF2 SHCBP1 SLA2 SLC14A1 SLC18A2 SLC6A8 SLITRK6 SMOC2 SOSTDC1 SOX6 SPIB ST6GALNAC1 STAB1 STMN2 TAGLN TBC1D4 TCF7 TDO2 TLL1 TM4SF18 TNIP3 TPSAB1 TRPM5 TSHZ2 TSPAN13 TXNDC11 TYMS UBD UNG VCAM1 VSTM2A VWA5A WDFY4 WNK2 XCL1 XCL2 XCR1 ZNF385D ZNF683

Column: mmc2.xlsx-TableS3-Table_S3_CD-ileum_reference_matrix
Genes (268): ABCA4 ACKR1 ACSL6 ADAMTSL3 ADORA3 AKNA ALAS2 ALDOC ANKRD44 APOD ARHGAP22 ARHGAP24 ARL15 ATOX1 ATXN7 AVIL B3GALT2 BANK1 BATF BCAS1 BCL7A BEST4 C11orf86 C1QC C1S C1orf54 C3 C7 CA7 CALHM6 CATSPERG CBLC CCDC80 CCL13 CCL19 CCL21 CCL22 CCNB1 CD1C CD1E CD207 CD247 CD248 CD40LG CD8A CD8B CDCA5 CDH19 CDKN3 CENPW CFAP65 CHGA CIDEB CLCA1 CLEC10A CLEC9A CLIC3 CMC1 COX4I2 CPA3 CPNE3 CPS1 CREB3L3 CREB3L4 CRYAB CTLA4 CTSG CXCL10 CXCL11 CXCL6 CXCL9 CXCR6 CYP3A5 DAPK1 DEFA5 DEFA6 DES DHFR DNAJB9 DTHD1 EDIL3 EFEMP1 ETHE1 ETV1 EXOC3L2 EZH2 F13A1 FAM177B FBXO5 FCER1A FCN1 FKBP11 FLT1 FOLR2 FOXP3 FSCN1 GATA2 GBP1 GCA GCG GGT5 GJA5 GJC1 GNG13 GPR153 GPSM2 GRAP2 GREM2 GSTA2 GZMA GZMH HAPLN1 HBA1 HBA2 HBB HEY1 HHIP HIGD1B HSPA13 HTR3E IFNG IL17A IL18 IL2 IL2RB IMPDH2 ISL1 ITLN1 ITLN2 KCNJ13 KCNN3 KDR KIT KLF12 KLRC2 KLRD1 KLRF1 KLRG1 KRT81 KRT86 LACC1 LAIR2 LAMP3 LANCL2 LEF1 LGI4 LGMN LGR5 LILRA2 LMX1A LST1 LY6H LYAR MADCAM1 MAL MAP3K7CL MB MCM7 MERTK MKNK1 MMP9 MMRN1 MPZ MS4A1 MYOCD NEK2 NHERF4 NOTCH3 NOTCH4 NPL NPNT NPY NRG1 NRIP2 NSG1 NTRK2 NTS OGN OLFM4 OTOP2 PAICS PARD6G PBK PCSK6 PDE6G PDGFRB PLA2G2D PLD4 PLP1 PLVAP PPP1R1B PRMT9 PRR5 PRSS1 PTGER1 PTGIS PYY RAB3C RAB3GAP1 RAB9A RALGPS2 RASEF RBP7 RCAN3 REG3A RERGL RGL1 RGS5 RHOV S100A8 S100A9 SAPCD2 SELP SEMA3G SERPINB5 SERPINI1 SFRP2 SH2D6 SHCBP1 SLC11A1 SLC12A2 SLC18A1 SLC18A2 SLC1A1 SLC25A37 SLC26A3 SLC4A10 SLC5A1 SLC6A8 SLITRK6 SMYD2 SNX3 SOSTDC1 SPINK4 ST6GALNAC1 STAB1 STAP1 STEAP4 SYTL5 TAC3 TBX1 TCF7 TCL1A TDO2 THEMIS TIGIT TLL1 TM4SF18 TMEM100 TMPRSS15 TNFRSF17 TPH1 TPSAB1 TRABD2A TRPM5 TTC36 TYMS TYRP1 UBASH3B UBE2J1 UNG VCAM1 VSIG4 WWP1 XCL1 XCR1 ZCCHC7 ZNF385D

Column: mmc2.xlsx-TableS4-Table_S4_UC-colon_reference_matrix
Genes (188): ABCA6 ACKR1 ACTG2 AIF1L ALDOC AP3M2 ARHGAP24 ARL15 ASCL2 ASF1B AVIL AZGP1 BANK1 BATF BCAS1 BEST4 BIRC5 C1QA C3 CA1 CA2 CA7 CASP3 CCDC144A CCL7 CCL8 CCR7 CD1C CD1E CD36 CD40LG CD8A CD8B CD96 CEACAM7 CENPW CFTR CLCA1 CLCA4 CLEC10A CLIC3 CLSPN CMBL CORO2A COXFA4L2 CPA3 CPE CRYAB CST7 CTLA4 CTNNAL1 CTSG CTSK DHCR24 EDNRB ENHO EPHB3 EREG EXOC3L2 F2RL3 F3 FBLN1 FCER1A FCN1 FFAR4 FGF9 FOLR2 GM2A GOLM1 GPM6B GPR153 GTSE1 GZMA GZMK GZMM HAPLN1 HERPUD1 HEY1 HIGD1B HVCN1 IFNG IL17RB IL22 IL23R IL2RB IL34 IL4I1 IL7R KLRC2 KLRF1 KRT86 LEF1 LEPROTL1 LGI4 LGR5 LMO7 LRRC26 LTC4S LY9 MADCAM1 MAL MLEC MPZ MRC2 MRPS35 MS4A4A MS4A6A MXD1 MYBL2 MYH11 MYLK NARS1 NEIL1 NFASC OTOP2 P2RY11 PAMR1 PASK PCLAF PCOLCE PDGFD PDGFRB PDK1 PDLIM3 PDSS1 PLAC9 PLAU PLD4 PLP1 PLVAP POU2AF2 PRF1 PTPRO PTPRR RAB26 RBP7 REP15 RFK RGMB RGS5 RHOV S100A8 S100A9 SAPCD2 SCARA5 SCUBE2 SEL1L SH2D6 SH3RF2 SHCBP1 SLC18A2 SLC26A2 SLC26A3 SMOC2 SNAI2 SOSTDC1 SOX17 SOX6 SPIB SSR4 ST6GALNAC1 STAB1 STMN2 SUGCT TAC3 TBC1D4 TBX10 TFF3 TIGIT TK1 TMEM164 TNF TNFRSF17 TNXB TPSAB1 TRIM31 TTC39C TXN TXNDC11 TYMS UBE2J1 UBE2T VSTM2A VWA1 XCL2 ZG16 ZNF385D ZWINT

Column: mmc2.xlsx-TableS5-Table_S5_PBMC_reference_matrix
Genes (63): ADGRG1 ADTRP AIM2 AQP3 AQP9 BLNK BST1 C1orf56 CARS1 CD14 CD200 CD72 CD8B CDH23 CDKN1C CLECL1 CMTM2 CREB5 CRISPLD2 CTSL DYSF EDEM3 FAXDC2 FCRL1 FHIT FUT7 FXYD7 GALK2 GZMB GZMK HMOX1 KHDC4 KLHL2 KLK1 KLRG1 LYAR MTARC1 MYCL NPM3 PF4 PGRMC1 PHKG1 PID1 PLA2G7 PLPP5 PRKAR2B PTGDR PTGDS QPCT RUNX2 S100P SGK1 SLC4A10 SPON2 STAB1 STEAP4 TCEA3 TNFRSF13B TNFRSF4 TRABD2A TTC39C ULK1 ZNF563

Column: mmc2.xlsx-TableS6-Table_S6_LUAD_reference_matrix
Genes (48): ADGRG3 AQP9 BANK1 BLK C1R CCL5 CD163 CD1C CD1E CD3D CD6 COL14A1 CXCR5 CYBB CYP2S1 DERL3 FBLN1 FCGR3B FKBP11 GCSAML GNG11 GZMB HDC IFITM2 IL2RB ITGB6 JCHAIN KRT8 MAL2 MARCO MS4A1 MSR1 PALMD PAX5 PDGFRA PKIB PRR15L RAMP2 RHEX S100A9 S100B SIGLEC6 SLC34A2 SOX18 SSR4 TAGLN TREM2 VWF
